Source: Rummagene, which extracts columns of genes from supplementary tables. Genes are given as human symbols even where the study used another organism, and not in the table's order.

Genes (10): CYP17A1 CYP19A1 CYP20A1 CYP2B6 CYP2C19 CYP2C9 CYP3A4 CYP3A43 CYP3A5 CYP3A7
Column: v1.xml-Table_5-Cytochromes_Tested

Paper: PMC9058044
